Paper: PMC12862581
Gene lists read by software from the paper's tables and supplementary files (Rummagene). Names were converted to human gene symbols, whatever the organism studied; row order is not kept.

Column: smj-47-1-10.nxml-Table_2-Gene
Genes (8): APC MLH1 MSH2 MSH6 MUTYH PMS2 PTEN STK11
